Paper: PMC9795719
Gene lists read by software from the paper's tables and supplementary files (Rummagene). Names were converted to human gene symbols, whatever the organism studied; row order is not kept.

Column: 12903_2022_2682_MOESM9_ESM.csv--node1; 12903_2022_2682_MOESM9_ESM.csv--node2
Caption: targets was similar to that of all DE-miRNA targets (Fig. 8c and Additional file **9**)  Additional file 9. Details of the PPI network for up-regulated DE-miRNA targets
Genes (1052): A1CF, ABCD3, ABHD2, ABHD4, ABL2, ABLIM1, ACADSB, ACIN1, ACKR2, ACOX1, ACSL6, ACTA1, ACVR2B, ADAM12, ADAM19, ADAM22, ADAMTS15, ADAMTS4, ADAR, ADARB1, ADCK1, ADCY9, ADCYAP1R1, AFF3, AFF4, AGAP1, AGO1, AGPS, AHCYL1, AHDC1, AIPL1, AK2, AK3, AKAP6, AKAP8, AKT2, ALDH5A1, ALKBH1, ALOXE3, ANAPC13, ANKFY1, ANKRA2, ANKRD17, ANKRD40, AP1G1, AP1S1, APBB2, APLNR, APOBEC3F, ARAF, ARF6, ARFGEF3, ARHGAP24, ARHGAP42, ARHGEF6, ARIH1, ARL17A, ARL8A, ARNT2, ASAP1, ASB16, ASH1L, ASIC1, ATAT1, ATF6, ATF7, ATG14, ATG7, ATL2, ATP1B2, ATP1B4, ATP2B4, ATP8A1, ATXN1, ATXN1L, ATXN3, ATXN7L3, B3GNT7, B4GALT5, BACH1, BAG5, BAP1, BAZ2A, BCAN, BCAT1, BCL11A, BCL2L1, BCORL1, BEAN1, BEST3, BIN3, BMAL2, BMP3, BMPR2, BNC2, BPGM, BRAF, BRAP, BRD4, BRPF3, BRWD1, BTG2, BTRC, C10orf105, C17orf67, C19orf47, C1orf226, C3orf70, C5orf24, C8orf58, CACNG7, CACUL1, CADM2, CADM4, CALB2, CALCR, CALN1, CALU, CAMK1D, CAMK2D, CAMK4, CAMKMT, CAMSAP2, CANX, CAPN6, CASKIN1, CASP10, CASP14, CBX5, CBX6, CCDC184, CCDC6, CCDC68, CCL22, CCL28, CCNYL1, CCSAP, CD209, CD34, CD4, CD84, CDH12, CDK14, CDK5R2, CDON, CDYL2, CEACAM6, CELF1, CENPC, CENPP, CEP350, CERS3, CFL2, CHD3, CHIC1, CHP1, CHRDL1, CHRNE, CHTF8, CIAO1, CITED4, CLCN5, CLCN6, CLDN16, CLDN23, CLEC12B, CLEC2D, CLIC5, CLMN, CLOCK, CLSTN2, CMIP, CMPK2, CNIH4, CNNM3, CNNM4, CNOT6L, CNOT8, CNTFR, CNTN2, CNTN3, CNTNAP1, CNTNAP4, COBL, COL11A1, COL11A2, COL19A1, COL25A1, COL6A3, COPS2, CORO2B, COX10, COX20, CPEB4, CPLX1, CPSF7, CREB1, CREB3L1, CRMP1, CSF1, CSGALNACT2, CSNK1D, CSNK1G1, CSTPP1, CTCF, CTDSPL, CTNND1, CUX1, CWC15, CWC25, CWC27, CXCL12, CYB5R4, CYP2F1, CYP2S1, CYP3A4, DAAM1, DAAM2, DAG1, DCAF8, DCLK1, DCN, DCTN5, DCX, DDA1, DDX17, DDX6, DEF8, DENND1A, DENND1B, DENND1C, DGKI, DGKK, DHH, DLG2, DLX3, DMD, DMTN, DNAJB12, DNAJB2, DNMT3B, DOCK3, DPF3, DPP8, DPYD, DRC8, DSC3, DTNA, DTWD2, DTX4, DUSP18, DYNAP, DYNLT3, E2F2, EDEM3, EDN1, EEF2K, EGR3, EI24, EIF1, EIF2A, ELAVL1, ELFN1, ELK1, ELL2, ELMO1, ELOVL4, ENAM, ENC1, ENDOD1, ENTPD5, ENY2, EPG5, EPHA4, EPSTI1, ERBB3, ESAM, ESR1, ESRRG, ETV1, ETV4, EXOC2, EXOC6B, EXOG, EXPH5, EZH1, F2RL2, FAIM2, FAM117A, FAM13B, FAM163B, FAM167A, FAM168A, FAM20A, FAM234B, FAM78A, FANCM, FASLG, FBXL20, FBXO45, FCHO2, FCHSD1, FER, FGD4, FGD6, FGF11, FGF14, FGF23, FHL1, FKBP5, FKBP7, FLOT1, FMNL3, FNDC3B, FNIP1, FOXA3, FOXJ2, FOXK1, FOXO3, FOXP1, FOXP4, FSTL1, FYCO1, FZD3, GAB2, GALP, GANAB, GANC, GAS7, GATAD2B, GCSAM, GFAP, GFOD2, GFRA1, GFRA2, GGCX, GIMAP1, GIT2, GJB3, GJC1, GK5, GLB1L, GLCE, GLG1, GLRX, GLT6D1, GLYR1, GMPPB, GNAO1, GNAT1, GNB5, GNG13, GNL3L, GNPNAT1, GOSR2, GPANK1, GPATCH11, GPATCH2L, GPR26, GPR37, GPSM3, GRAMD1B, GRAP2, GREM1, GRIA4, GRID2, GRIK3, GRIN2A, GRIN3A, GRSF1, GSE1, GSPT1, GSTA1, GSTA2, GSTM5, GTF2A1, GTPBP1, GXYLT1, HAPSTR1, HBP1, HDAC11, HDAC5, HEATR5B, HEYL, HGSNAT, HIF1AN, HIF3A, HIGD1A, HLA-DQA1, HLA-DQA2, HLCS, HMGA1, HNF4A, HNRNPR, HOOK3, HOXB9, HOXC4, HOXC6, HRH2, HRH4, HS3ST5, HTR2A, HTR3C, HTR4, HYCC2, HYDIN, HYOU1, IGF1, IGF1R, IGF2BP1, IGF2BP3, IGF2R, IGSF3, IGSF8, IKBKE, IKZF1, IKZF4, IL13RA1, IL17RD, ILDR2, IMPA1, ING2, INHBC, INO80D, IPO11, IPO5, IQCC, IQSEC2, ISLR2, IST1, ITGA7, ITGA8, ITPRIPL2, JMJD8, JPH3, JPH4, JUND, KAT6A, KAT7, KCNA1, KCNB1, KCNC2, KCNC4, KCND1, KCND2, KCNE1, KCNQ3, KCNQ4, KCTD20, KDM2A, KDM4E, KDM5B, KIAA1958, KIF24, KIF26B, KIF3C, KIF5A, KIRREL2, KLC4, KLF4, KLF8, KMT2A, KPNA3, KSR2, LALBA, LAMA2, LAMB4, LAMC1, LCOR, LDB1, LDLRAD3, LDLRAP1, LEFTY2, LGALS8, LHFPL2, LIAS, LIMCH1, LIMD2, LIMK1, LIN54, LINGO1, LMLN, LMO3, LMOD1, LPO, LPXN, LRP4, LRRC27, LRRC8A, LRRTM2, LRTOMT, LSAMP, LTBP1, LUZP1, LY6G5C, LYPD1, LYSMD3, LZTS3, MAFG, MAN1C1, MAP1B, MAP3K1, MAP3K11, MAP3K9, MAPK1, MAPK10, MAPK13, MAPK14, MAPK3, MAPK8, MAPKBP1, MAPRE1, MAPRE2, MARCKSL1, MARK2, MASP1, MAVS, MAZ, MBTD1, MCL1, MECP2, MEF2C, MEF2D, METTL8, MEX3A, MFAP1, MFAP4, MFN2, MFRP, MGST2, MIER1, MIER3, MINK1, MIP, MIS12, MITF, MKLN1, MKNK2, MLC1, MLLT10, MMP16, MMP19, MMRN2, MOCS1, MORN5, MPRIP, MRPL4, MSI1, MSR1, MTCL2, MTF1, MTHFD2, MTHFR, MTMR3, MTMR4, MTR, MTUS1, MXD1, MYEF2, MYLIP, MYLK, MYLK4, MYO1A, MYO1C, MYO1E, MYO5A, MYRF, N4BP1, NAA30, NAA50, NASP, NAV1, NBN, NBR1, NDUFA6, NEDD1, NEDD4L, NELFE, NEUROD4, NFAM1, NFASC, NFAT5, NFIX, NGEF, NID1, NIPSNAP1, NKAPL, NMD3, NME4, NME9, NOL4L, NOVA2, NOX4, NPC1, NPNT, NQO1, NRAS, NRBP2, NRG1, NRIP2, NRN1, NSD1, NSL1, NSMAF, NXT2, NYNRIN, OAS1, OLIG3, ONECUT2, OPN4, OPRM1, ORAI2, ORMDL2, ORMDL3, OSBP, OSBP2, OSBPL1A, OSBPL3, OTP, OTUD7B, OTULIN, PABIR1, PACS1, PADI2, PAIP2, PAK3, PAN2, PARP6, PARP8, PAX5, PBX1, PBX2, PBX3, PCDH11X, PCDHGC4, PCGF3, PCSK5, PDE10A, PDE6D, PDIK1L, PDX1, PDYN, PECR, PER1, PER2, PFKFB2, PHACTR1, PHACTR4, PHF3, PHF7, PHLPP2, PHTF2, PI15, PI4KB, PIANP, PIGG, PIGZ, PIK3R3, PIP5K1A, PITPNB, PKDCC, PKNOX2, PKP2, PLA2G2D, PLCXD1, PLEKHA8, PLEKHB2, PLEKHG3, PLEKHG4B, PLEKHM3, PLEKHS1, PLXDC2, PNMA2, POLDIP3, POLH, POLI, POLL, POLR2D, POLR2F, POM121, POU2AF1, POU2F1, POU2F2, POU4F1, PPIC, PPM1E, PPP1R12B, PPP1R1A, PPP2R2D, PPT2, PRDM16, PRELP, PRICKLE1, PRIMA1, PRKACA, PRKAR2A, PRKCA, PRKD3, PRKRA, PRLR, PRMT6, PRPH2, PRRT2, PRSS16, PRTG, PSD2, PSD3, PSMA8, PSMD11, PSME3, PSMF1, PTAFR, PTGIS, PTPN14, PTPRN, PTPRQ, PTPRT, PUM2, PXN, PXYLP1, PYGB, PYGO1, QKI, RAB11FIP1, RAB11FIP4, RAB11FIP5, RAB15, RAB1A, RAB1B, RAB23, RAB30, RAB3B, RAB5B, RAB6A, RABGAP1L, RACGAP1, RAD18, RAD51B, RAD54B, RALB, RANBP1, RAP1GAP2, RAPGEF1, RAPGEF3, RAPH1, RASGRP1, RASSF4, RBM14, RBM19, RBMS2, RC3H1, RCC2, RCN3, RD3, RDX, RELL2, RERE, RGL1, RGMA, RGS17, RGS3, RHOC, RHOF, RIBC1, RIMS3, RIN2, RNASE2, RND2, RNF14, RNF144B, RNF169, RNF20, RNF4, RPH3A, RPL15, RPL22L1, RPRD1A, RPRD2, RRP15, RRP7A, RTKN, RUFY2, RUMY1, RUSC1, S100A16, SAMD12, SAXO6, SCAI, SCNN1A, SDC3, SDK1, SDK2, SEC61A2, SEC62, SEMA3E, SENP6, SERF2, SERP2, SERPINA1, SERTAD3, SESN3, SETBP1, SEZ6, SF1, SGCZ, SGK3, SH3D19, SH3PXD2A, SHANK2, SHB, SHE, SHF, SHISA6, SHISA7, SHMT2, SHOX2, SIDT2, SIGLEC1, SIRT2, SKI, SLAMF7, SLAMF8, SLC10A7, SLC12A6, SLC19A3, SLC1A2, SLC24A4, SLC25A23, SLC2A3, SLC30A7, SLC34A1, SLC35F1, SLC36A4, SLC38A7, SLC39A3, SLC39A9, SLC4A7, SLC4A8, SLC6A11, SLC7A11, SLC7A6, SLC7A8, SLC9A7, SLCO2B1, SLX4, SMAD2, SMAD3, SMARCD1, SMG6, SMYD5, SNAPC5, SNRPD3, SNX12, SNX29, SNX33, SP1, SP2, SP7, SPG21, SPICE1, SPIRE1, SPOCK1, SPOCK2, SPRY4, SPRYD4, SPTBN4, SRGAP1, SRGAP2, SRR, SRSF10, SS18L1, SSBP2, SSR1, ST3GAL1, ST3GAL2, STAT1, STAT6, STIM1, STK40, STMN1, STRBP, STRN4, STS, STX16, STX2, STX5, STXBP1, STXBP5, SUFU, SULF1, SUMF1, SUSD6, SV2C, SYK, SYN2, SYNCRIP, SYNE3, SYNGAP1, SYNGR1, SYNJ2, SYP, SYPL2, SYT7, SZRD1, TAB1, TACC1, TAF12, TAF9B, TAGLN2, TAL1, TANC2, TAOK3, TBC1D15, TBC1D5, TBX19, TBXA2R, TCEA2, TCEANC2, TCL1A, TEAD1, TEP1, TET2, TET3, TEX2, TFE3, THOC2, THRA, TIGAR, TIMP3, TM9SF2, TMCO1, TMED10, TMED4, TMEM127, TMEM132B, TMEM217, TMEM248, TMEM26, TMEM43, TMEM63B, TMOD2, TMPPE, TMPRSS2, TMTC1, TNFRSF11B, TNFRSF14, TNNI1, TNS1, TOM1L2, TOR2A, TPCN1, TRAF3, TRAF3IP2, TRDN, TRERF1, TRH, TRIB2, TRIM26, TRIM66, TRIM67, TSC22D1, TSPAN18, TSPAN9, TTC39C, TUB, TUBB, UBA6, UBE2QL1, UBE2Z, UBE4A, UBE4B, UBN2, UBQLN2, UBTF, UBXN7, UNC13A, URM1, USP36, USP7, VAMP1, VAMP2, VAV2, VCF1, VCF2, VEGFA, VPS13B, VPS25, VPS36, VPS37B, VRK3, VTI1A, VWA1, WASF2, WBP2, WDFY1, WDHD1, WDR1, WDR48, WDTC1, WIZ, WNK3, WNT1, WNT2B, XPNPEP3, XPO4, XPR1, XYLB, XYLT1, YEATS4, YIPF6, YOD1, YPEL5, YWHAH, YWHAZ, ZBTB20, ZBTB35, ZBTB4, ZBTB45, ZBTB5, ZBTB7A, ZC3H7A, ZC3HAV1, ZDHHC15, ZDHHC21, ZDHHC6, ZFP36L1, ZKSCAN7, ZMAT3, ZMAT4, ZMYM2, ZNF275, ZNF280D, ZNF300, ZNF346, ZNF365, ZNF385A, ZNF395, ZNF396, ZNF436, ZNF490, ZNF507, ZNF516, ZNF521, ZNF609, ZNF629, ZNF644, ZNF70, ZNF793, ZNF814, ZRANB1, ZRANB3, ZSWIM4

Column: 12903_2022_2682_MOESM8_ESM.csv--node1; 12903_2022_2682_MOESM8_ESM.csv--node2
Caption: As displayed in Fig. **8**  Additional file 8. Details of the PPI network for down-regulated DE-miRNA targets
Genes (250): AAK1, ADGRL3, AFF2, AMACR, AMMECR1, AP1G1, ARHGEF12, ASAH2B, ATP6V1A, ATXN1, B4GALT6, BACH2, BBX, BLCAP, BRWD3, BTG2, CAB39, CACNA1E, CACNA2D2, CADM1, CAMK4, CASP10, CCM2, CCNT1, CD28, CELF2, CELF5, CEP63, CKAP2L, CLASP2, CLCN5, CNNM1, CXCR6, DAG1, DBNDD2, DCC, DIP2B, DIP2C, DLG2, DNAJB5, DOCK3, DUSP4, EFR3B, EIF4A2, EIF4G2, EIF4G3, ELOVL3, ENAH, EPHA4, EPHA7, EPHB2, ERC2, EREG, ERG, ESRP1, ESYT2, ETNK1, FAM168A, FAM217B, FCGR3A, FCGR3B, FEM1B, FOXO3, FZD3, FZD4, GATAD2A, GDNF, GIPR, GNB4, GRIK3, GRM5, GUCY1A2, HACD3, HECTD2, HIPK1, HSPA12A, ID2, IGF2BP1, IL6R, ILDR2, INO80D, IPMK, IPO7, JADE1, KBTBD8, KCNB1, KCNE4, KDM5B, KIF3B, KIF5C, KLHL18, KMT2A, KSR2, LPP, LRPAP1, LRRTM3, LSM4, LUC7L2, LZTFL1, MAML2, MAP3K1, MAP3K3, MAP4K4, MAPRE1, MBNL3, MEAF6, MECP2, MED13L, MED4, MET, MRPL11, MRPL30, MSR1, MTCL1, MTUS1, NAA50, NAV1, NCAM1, NEDD4L, NFIB, NFIC, NR2C2, NTRK2, NUFIP2, OSBPL8, PAFAH1B1, PAFAH1B2, PAPPA, PAX5, PDE7A, PEA15, PGRMC2, PIK3AP1, PIK3R3, PIP4K2B, PKIA, PLCXD3, PLEKHH2, PLS3, PNN, POLDIP3, POLR1B, POU2F1, PPARGC1A, PPM1A, PPM1B, PPM1E, PPP1R12B, PPP2R5E, PPP3R1, PPP6R2, PRDM1, PRKAG2, PRKCA, PRR11, PTK2B, PTPRJ, RAB6B, RAD21, RAP1A, RAP2B, RASD1, RASGRF2, RBM27, RCOR1, REPS2, RFFL, RNF11, RNF168, RNF2, RORA, RPH3AL, RRP7A, SACM1L, SCD5, SESN3, SETD7, SETD9, SH3TC2, SHISA6, SHROOM4, SIAH1, SIN3A, SIRT6, SLC6A2, SLC9A6, SOCS6, SPAG9, SPATS2, SPRY4, SPTBN4, SSTR3, STX12, SUFU, SV2B, SYNGR1, SYS1, SYT2, TAB2, TACC1, TBC1D15, TBC1D22B, TET3, TGFBR3, TLK2, TMED5, TMEM245, TNKS2, TNPO1, TNRC6B, TNS1, TPD52L3, TPM3, TRAK1, TRIB1, TRIM71, TRIO, TSHZ2, TSNAX, TTYH2, UBE2D3, UBN2, UNK, URM1, VAMP4, VDR, VPS13D, VTI1A, WAC, WDR89, WIPF2, WNK3, WNT2, YTHDF1, YWHAG, ZBTB16, ZBTB20, ZBTB41, ZBTB7C, ZC3H12B, ZCCHC12, ZFAND3, ZFX, ZIC1, ZIC4, ZMAT2, ZMYM2, ZNF287, ZNF426, ZNF704

Column: 12903_2022_2682_MOESM7_ESM.csv--node1; 12903_2022_2682_MOESM7_ESM.csv--node2
Caption: the genes with high linkage include MAPK1/3/8/14, CERB1, ESR1, STAT1, VEGFA, etc. (Additional file **7**)  Additional file 7. Details of the PPI network for all DE-miRNA targets
Genes (1323): A1CF, AAK1, ABCD3, ABHD2, ABHD3, ABHD4, ABL2, ABLIM1, ACADSB, ACIN1, ACKR2, ACOX1, ACSL6, ACTA1, ACVR2B, ADAM12, ADAM19, ADAM22, ADAMTS15, ADAMTS4, ADAR, ADARB1, ADCK1, ADCY9, ADCYAP1R1, ADGRL3, AFF2, AFF3, AFF4, AGAP1, AGO1, AGPS, AHCYL1, AHDC1, AIPL1, AK2, AK3, AKAP6, AKAP8, AKT2, ALDH5A1, ALKBH1, ALOXE3, AMACR, AMMECR1, ANAPC13, ANKFY1, ANKRA2, ANKRD17, ANKRD40, ANO3, AP1G1, AP1S1, APBB2, APLNR, APOBEC3F, ARAF, ARF6, ARFGEF3, ARHGAP24, ARHGAP28, ARHGAP42, ARHGEF12, ARHGEF6, ARIH1, ARL17A, ARL8A, ARNT2, ARPIN, ASAH2B, ASAP1, ASB16, ASH1L, ASIC1, ATAT1, ATF6, ATF7, ATG14, ATG7, ATL2, ATP1B2, ATP1B4, ATP2B4, ATP6V1A, ATP8A1, ATP8A2, ATRN, ATXN1, ATXN1L, ATXN3, ATXN7L3, B3GNT7, B4GALT5, B4GALT6, BACH1, BACH2, BAG5, BAP1, BAZ2A, BBX, BCAN, BCAT1, BCL11A, BCL2L1, BCORL1, BEAN1, BEST3, BIN3, BLCAP, BMAL2, BMP3, BMPR2, BNC2, BPGM, BRAF, BRAP, BRD4, BRPF3, BRWD1, BRWD3, BTG2, BTRC, C10orf105, C11orf87, C17orf67, C19orf47, C1orf226, C3orf70, C5orf24, C8orf58, CAB39, CACNA1E, CACNA2D2, CACNG7, CACUL1, CADM1, CADM2, CADM4, CALB2, CALCR, CALN1, CALU, CAMK1D, CAMK2D, CAMK4, CAMKMT, CAMSAP2, CANX, CAPN6, CASKIN1, CASP10, CASP14, CBX5, CBX6, CCDC184, CCDC6, CCDC68, CCL22, CCL28, CCM2, CCNT1, CCNYL1, CCSAP, CD209, CD28, CD34, CD4, CD84, CDH12, CDK14, CDK5R2, CDON, CDYL2, CEACAM6, CELF1, CELF2, CELF5, CENPC, CENPP, CEP350, CEP63, CERS3, CFL2, CHD3, CHIC1, CHP1, CHRDL1, CHRNE, CHTF8, CIAO1, CITED4, CKAP2L, CLASP2, CLCN5, CLCN6, CLDN16, CLDN23, CLDND1, CLEC12B, CLEC2D, CLIC5, CLMN, CLOCK, CLSTN2, CMIP, CMPK2, CNIH4, CNNM1, CNNM3, CNNM4, CNOT6L, CNOT8, CNTFR, CNTN2, CNTN3, CNTNAP1, CNTNAP4, COBL, COL11A1, COL11A2, COL19A1, COL25A1, COL6A3, COPS2, CORO2B, COX10, COX20, CPEB4, CPLX1, CPSF7, CREB1, CREB3L1, CREBRF, CRMP1, CSF1, CSGALNACT2, CSNK1D, CSNK1G1, CSTPP1, CTCF, CTDSPL, CTNND1, CUX1, CWC15, CWC25, CWC27, CXCL12, CXCR6, CXXC4, CYB5R4, CYP2F1, CYP2S1, CYP3A4, DAAM1, DAAM2, DAG1, DAZAP2, DBNDD2, DCAF5, DCAF8, DCC, DCLK1, DCN, DCTN5, DCX, DDA1, DDX17, DDX6, DEF8, DENND1A, DENND1B, DENND1C, DGKI, DGKK, DHH, DIP2B, DIP2C, DLG2, DLX3, DMBX1, DMD, DMTN, DNAJB12, DNAJB2, DNAJB5, DNMT3B, DOCK3, DPF3, DPP8, DPYD, DRC8, DSC3, DTNA, DTWD2, DTX4, DUSP18, DUSP4, DYNAP, DYNLT3, E2F2, EDEM3, EDN1, EEF2K, EFR3B, EGR3, EI24, EIF1, EIF2A, EIF4A2, EIF4G2, EIF4G3, ELAVL1, ELFN1, ELK1, ELL2, ELMO1, ELOVL3, ELOVL4, ENAH, ENAM, ENC1, ENDOD1, ENTPD5, ENY2, EPG5, EPHA4, EPHA7, EPHB2, EPSTI1, ERBB3, ERC2, EREG, ERG, ESAM, ESR1, ESRP1, ESRRG, ESYT2, ETNK1, ETV1, ETV4, EXOC2, EXOC6B, EXOG, EXPH5, EZH1, F2RL2, F8, FAIM2, FAM117A, FAM13B, FAM163B, FAM167A, FAM168A, FAM20A, FAM217B, FAM222B, FAM234B, FAM78A, FANCM, FASLG, FBXL20, FBXO45, FCGR3A, FCGR3B, FCHO2, FCHSD1, FEM1B, FER, FGD4, FGD6, FGF11, FGF14, FGF23, FHL1, FIGN, FKBP5, FKBP7, FLOT1, FMNL3, FNDC3B, FNIP1, FOXA3, FOXJ2, FOXK1, FOXO3, FOXP1, FOXP4, FSTL1, FYCO1, FZD3, FZD4, GAB2, GALP, GANAB, GANC, GAS7, GATAD2A, GATAD2B, GCSAM, GDNF, GFAP, GFOD2, GFRA1, GFRA2, GGCX, GIMAP1, GIPR, GIT2, GJB3, GJC1, GK5, GLB1L, GLCE, GLG1, GLRX, GLT6D1, GLYR1, GMPPB, GNAO1, GNAT1, GNB4, GNB5, GNG13, GNL3L, GNPNAT1, GOLGA7, GOSR2, GPANK1, GPATCH11, GPATCH2L, GPR132, GPR26, GPR37, GPR55, GPSM3, GRAMD1B, GRAP2, GREM1, GRIA4, GRID2, GRIK3, GRIN2A, GRIN3A, GRM5, GRSF1, GSE1, GSPT1, GSTA1, GSTA2, GSTM5, GTF2A1, GTPBP1, GUCY1A2, GXYLT1, HACD3, HAPSTR1, HBP1, HCFC1R1, HDAC11, HDAC5, HEATR5B, HECTD2, HEYL, HGSNAT, HIF1AN, HIF3A, HIGD1A, HIPK1, HLA-DQA1, HLA-DQA2, HLCS, HMGA1, HMGB1, HNF4A, HNRNPR, HOOK3, HOXB9, HOXC4, HOXC6, HRH2, HRH4, HS3ST5, HSD17B7, HSPA12A, HTR2A, HTR3C, HTR4, HYCC2, HYDIN, HYOU1, ID2, IDS, IFNAR2, IGF1, IGF1R, IGF2BP1, IGF2BP3, IGF2R, IGSF3, IGSF8, IKBKE, IKZF1, IKZF4, IL13RA1, IL17RD, IL6R, ILDR2, IMPA1, ING2, INHBC, INO80D, IPMK, IPO11, IPO5, IPO7, IQCC, IQSEC2, IRF2BPL, ISLR2, IST1, ITGA7, ITGA8, ITPRIPL2, IVD, JADE1, JMJD8, JPH3, JPH4, JUND, KAT6A, KAT7, KBTBD8, KCNA1, KCNB1, KCNC2, KCNC4, KCND1, KCND2, KCNE1, KCNE4, KCNJ13, KCNQ3, KCNQ4, KCTD20, KDM2A, KDM4E, KDM5B, KIAA0040, KIAA1210, KIAA1958, KIF24, KIF26B, KIF3B, KIF3C, KIF5A, KIF5C, KIRREL2, KLC4, KLF4, KLF8, KLHL18, KMT2A, KPNA3, KSR2, LALBA, LAMA2, LAMB4, LAMC1, LCOR, LDB1, LDLRAD3, LDLRAP1, LEFTY2, LENG8, LGALS8, LGALSL, LHFPL2, LIAS, LIMCH1, LIMD2, LIMK1, LIN54, LINGO1, LMLN, LMO3, LMOD1, LPO, LPP, LPXN, LRP4, LRPAP1, LRRC19, LRRC27, LRRC8A, LRRTM2, LRRTM3, LRTOMT, LSAMP, LSM4, LSMEM1, LTBP1, LUC7L2, LUZP1, LY6G5C, LYPD1, LYSMD3, LZTFL1, LZTS3, MACC1, MAFG, MAML2, MAN1C1, MAP1B, MAP3K1, MAP3K11, MAP3K3, MAP3K9, MAP4K4, MAPK1, MAPK10, MAPK13, MAPK14, MAPK3, MAPK8, MAPKBP1, MAPRE1, MAPRE2, MARCKSL1, MARK2, MASP1, MAST3, MAVS, MAZ, MBNL3, MBTD1, MCL1, MEAF6, MECP2, MED13L, MED4, MEF2C, MEF2D, MET, METTL8, MEX3A, MFAP1, MFAP4, MFN2, MFRP, MGST2, MIER1, MIER3, MINK1, MIP, MIS12, MITF, MKLN1, MKNK2, MLC1, MLLT10, MMP16, MMP19, MMRN2, MOCS1, MORN5, MPRIP, MRPL11, MRPL30, MRPL4, MSI1, MSR1, MTCL1, MTCL2, MTF1, MTHFD2, MTHFR, MTMR3, MTMR4, MTR, MTUS1, MXD1, MYEF2, MYLIP, MYLK, MYLK4, MYO1A, MYO1C, MYO1E, MYO5A, MYRF, N4BP1, NAA30, NAA50, NASP, NAV1, NBN, NBR1, NCAM1, NDST1, NDUFA5, NDUFA6, NEDD1, NEDD4L, NELFE, NEUROD4, NFAM1, NFASC, NFAT5, NFIB, NFIC, NFIX, NGEF, NID1, NIPSNAP1, NKAPL, NMD3, NME4, NME9, NOL4L, NOVA2, NOX4, NPC1, NPNT, NQO1, NR2C2, NRAS, NRBP2, NRG1, NRIP2, NRN1, NSD1, NSL1, NSMAF, NTRK2, NUFIP2, NWD1, NXT2, NYNRIN, OAS1, OCIAD1, OLIG3, ONECUT2, OPN4, OPRM1, ORAI2, ORMDL2, ORMDL3, OSBP, OSBP2, OSBPL1A, OSBPL3, OSBPL8, OTP, OTUD4, OTUD7B, OTULIN, OVOL2, PABIR1, PACS1, PADI2, PAFAH1B1, PAFAH1B2, PAIP2, PAK3, PAN2, PAPPA, PARP6, PARP8, PAX5, PBX1, PBX2, PBX3, PCDH11X, PCDHGC4, PCGF3, PCP4L1, PCSK5, PDE10A, PDE6D, PDE7A, PDIK1L, PDX1, PDYN, PEA15, PEAK1, PECR, PER1, PER2, PEX11A, PFKFB2, PGRMC2, PHACTR1, PHACTR4, PHF3, PHF7, PHLPP2, PHTF2, PI15, PI4KB, PIANP, PIGG, PIGZ, PIK3AP1, PIK3R3, PIP4K2B, PIP5K1A, PITPNB, PKDCC, PKIA, PKNOX2, PKP2, PLA2G2D, PLCXD1, PLCXD3, PLEKHA8, PLEKHB2, PLEKHG3, PLEKHG4B, PLEKHH2, PLEKHM3, PLEKHS1, PLS3, PLXDC2, PNMA2, PNN, POLDIP3, POLH, POLI, POLL, POLR1B, POLR2D, POLR2F, POM121, POU2AF1, POU2F1, POU2F2, POU4F1, PPARGC1A, PPIC, PPM1A, PPM1B, PPM1E, PPM1M, PPP1R12B, PPP1R18, PPP1R1A, PPP1R7, PPP2R2D, PPP2R5E, PPP3R1, PPP6R2, PPT2, PRDM1, PRDM16, PRELP, PRICKLE1, PRIMA1, PRKACA, PRKAG2, PRKAR2A, PRKCA, PRKD3, PRKRA, PRLR, PRMT6, PRPH2, PRR11, PRRT2, PRSS16, PRTG, PSD2, PSD3, PSMA8, PSMD11, PSME3, PSMF1, PTAFR, PTGIS, PTK2B, PTPN14, PTPRJ, PTPRN, PTPRQ, PTPRT, PUM2, PXN, PXYLP1, PYGB, PYGO1, QKI, RAB11FIP1, RAB11FIP4, RAB11FIP5, RAB15, RAB1A, RAB1B, RAB23, RAB29, RAB30, RAB3B, RAB5B, RAB6A, RAB6B, RABGAP1L, RACGAP1, RAD18, RAD21, RAD51B, RAD54B, RALB, RANBP1, RAP1A, RAP1GAP2, RAP2B, RAPGEF1, RAPGEF3, RAPGEFL1, RAPH1, RASD1, RASGRF2, RASGRP1, RASSF4, RBM14, RBM19, RBM27, RBMS2, RC3H1, RCC2, RCN3, RCOR1, RD3, RDX, RELL2, REPS2, RERE, RFFL, RGL1, RGMA, RGS17, RGS3, RHBDL3, RHOC, RHOF, RIBC1, RIMS3, RIN2, RNASE2, RND2, RNF11, RNF14, RNF141, RNF144B, RNF168, RNF169, RNF2, RNF20, RNF4, RORA, RPH3A, RPH3AL, RPL15, RPL22L1, RPP30, RPRD1A, RPRD2, RRP15, RRP7A, RTKN, RUFY2, RUMY1, RUSC1, S100A16, SACM1L, SAMD12, SAXO6, SCAI, SCD5, SCNN1A, SDC3, SDK1, SDK2, SEC61A2, SEC62, SEMA3E, SENP6, SERF2, SERP2, SERPINA1, SERTAD3, SESN3, SETBP1, SETD7, SETD9, SEZ6, SF1, SGCZ, SGK3, SH3D19, SH3PXD2A, SH3TC2, SHANK2, SHB, SHE, SHF, SHISA6, SHISA7, SHMT2, SHOX2, SHROOM4, SIAH1, SIDT2, SIGLEC1, SIN3A, SIRT2, SIRT6, SKI, SLAMF7, SLAMF8, SLC10A7, SLC12A6, SLC16A6, SLC19A3, SLC1A2, SLC24A4, SLC25A23, SLC2A3, SLC30A7, SLC34A1, SLC35F1, SLC36A4, SLC38A7, SLC39A3, SLC39A9, SLC4A7, SLC4A8, SLC6A11, SLC6A2, SLC7A11, SLC7A6, SLC7A8, SLC9A6, SLC9A7, SLCO2B1, SLX4, SMAD2, SMAD3, SMARCD1, SMCR8, SMG6, SMG7, SMIM2, SMYD5, SNAPC5, SNRPD3, SNX12, SNX29, SNX33, SOCS6, SP1, SP2, SP7, SPAG9, SPATS2, SPG21, SPICE1, SPIRE1, SPOCK1, SPOCK2, SPRY4, SPRYD4, SPTBN4, SRGAP1, SRGAP2, SRR, SRSF10, SS18L1, SSBP2, SSR1, SSTR3, ST3GAL1, ST3GAL2, STAT1, STAT6, STEAP2, STIM1, STK40, STMN1, STRBP, STRN4, STS, STX12, STX16, STX2, STX5, STXBP1, STXBP5, SUFU, SULF1, SUMF1, SUSD6, SV2B, SV2C, SYK, SYN2, SYNCRIP, SYNE3, SYNGAP1, SYNGR1, SYNJ2, SYP, SYPL2, SYS1, SYT2, SYT7, SZRD1, TAB1, TAB2, TACC1, TAF12, TAF9B, TAGLN2, TAL1, TANC2, TAOK3, TATDN2, TBC1D15, TBC1D22B, TBC1D5, TBX19, TBXA2R, TCEA2, TCEANC2, TCL1A, TEAD1, TEP1, TET2, TET3, TEX2, TFE3, TGFBR3, THOC2, THRA, TIGAR, TIGD2, TIMP3, TLK2, TM9SF2, TMCO1, TMED10, TMED4, TMED5, TMEM127, TMEM132B, TMEM170A, TMEM217, TMEM229B, TMEM245, TMEM248, TMEM26, TMEM43, TMEM63B, TMOD2, TMPPE, TMPRSS2, TMTC1, TNFRSF11B, TNFRSF14, TNKS2, TNNI1, TNPO1, TNRC6B, TNS1, TOM1L2, TOR2A, TP53INP1, TPCN1, TPD52L3, TPGS2, TPM3, TRAF3, TRAF3IP2, TRAK1, TRDN, TRERF1, TRH, TRIB1, TRIB2, TRIL, TRIM26, TRIM66, TRIM67, TRIM71, TRIO, TSC22D1, TSHZ2, TSNAX, TSPAN18, TSPAN9, TTC39C, TTYH2, TUB, TUBB, TYRO3, UBA6, UBE2D3, UBE2QL1, UBE2Z, UBE4A, UBE4B, UBN2, UBQLN2, UBR3, UBTF, UBXN7, UNC13A, UNK, URM1, USP36, USP7, VAMP1, VAMP2, VAMP4, VAV2, VCF1, VCF2, VDR, VEGFA, VPS13B, VPS13D, VPS25, VPS36, VPS37B, VRK3, VTI1A, VWA1, WAC, WASF2, WBP2, WDFY1, WDHD1, WDR1, WDR48, WDR89, WDTC1, WIPF2, WIZ, WNK3, WNT1, WNT2, WNT2B, WSB2, XPNPEP3, XPO4, XPR1, XYLB, XYLT1, YEATS4, YIPF6, YOD1, YPEL4, YPEL5, YTHDF1, YWHAG, YWHAH, YWHAZ, ZBTB16, ZBTB20, ZBTB34, ZBTB35, ZBTB4, ZBTB41, ZBTB44, ZBTB45, ZBTB5, ZBTB7A, ZBTB7C, ZC3H12B, ZC3H7A, ZC3HAV1, ZCCHC12, ZDHHC15, ZDHHC21, ZDHHC3, ZDHHC6, ZFAND3, ZFAND5, ZFP36L1, ZFP90, ZFX, ZIC1, ZIC4, ZKSCAN7, ZMAT2, ZMAT3, ZMAT4, ZMYM2, ZNF275, ZNF280D, ZNF287, ZNF300, ZNF346, ZNF365, ZNF385A, ZNF395, ZNF396, ZNF426, ZNF436, ZNF490, ZNF507, ZNF516, ZNF521, ZNF609, ZNF629, ZNF644, ZNF70, ZNF704, ZNF793, ZNF814, ZNRF1, ZRANB1, ZRANB3, ZSWIM4
